Paper: PMC3430670
Gene lists read by software from the paper's tables and supplementary files (Rummagene). Names were converted to human gene symbols, whatever the organism studied; row order is not kept.

Column: pone.0043799.s012.xls-TableS2-Unnamed_3
Caption: of targeted resequencing. We designed an in-house enrichment protocol based on 218 Long-PCR fragments (**Table S2**)  Oligonucleotide primers used to generate long PCR products. (XLS)  Click here for additional data file
Genes (9): CDH23 ADGRV1 PCDH15 USH2A WHRN USH1C USH1G CLRN1 MYO7A

Column: pone.0043799.s013.xls-TableS3-Unnamed_1
Caption: filtering process narrowed down the observed variations to 1–2 per samples (Table 1 and **Table S3**)  Coverage and Strand bias test for USH patients Variants. (XLS)  Click here for additional data file
Genes (6): PCDH15 USH2A CLRN1 CDH23 ADGRV1 MYO7A
